Source: Rummagene, which extracts columns of genes from supplementary tables. Genes are given as human symbols even where the study used another organism, and not in the table's order.

Genes (288): CFLAR, UBA7, GMPPB, GTPBP2, ATP5F1B, TDRD7, EXOSC10, POLR2C, AGBL5, RPL6, SLC49A3, FAM13A, TTC19, ABT1, EEF1A1, CTNNBIP1, UQCRFS1, ITPR1, EIF3M, ELOVL5, YTHDF2, MRPS27, PITHD1, CDH23, PARP10, DAP3, CEMIP2, OLA1, ATP7A, DDX59, ABHD14B, CHUK, BCLAF3, SLC25A6, BBS2, ARHGAP27, LSM4, MDH2, ZNG1E, CCT6A, TRAPPC11, HINT1, PUM1, CMPK1, HK3, CNPY3, APEX1, CD99, POLR2D, ANXA7, RPL7, MYDGF, RPL22, COX8A, ATP5ME, ALDOA, PABPC3, ENO1, TJP2, GAPDH, C19orf38, GLS, EIF2D, RPL36AL, PEBP1, ZCCHC3, ERICH1, UBE2D2, VAC14, CHID1, ANP32B, SFT2D3, WASHC4, RPS21, GOLGA2, PGAM1, OFD1, SMIM3, CHCHD3, THOC2, VDAC1, SNRPA, EXOSC6, POLE3, PCBP2, PKD2, CMTM3, BTN3A1, KAT2B, TIMELESS, TOMM22, ENDOD1, CHPT1, PHF8, PABPC1, GID8, RPS2, DLGAP4, GLRX5, SPINT2, DNAJC13, HCFC1R1, TMED2, ERP29, ANKFY1, SKIC3, DUSP12, PDE8A, ROCK2, ADARB1, ACTG1, UBA2, ELMO2, ZNF37A, BTF3, RUBCN, LDHB, NCBP2AS2, PIP4K2C, RPS6KA5, SEC61B, RPL15, NEK8, SH2D3C, ARPC2, ZMYND8, SPG11, USP19, RPL23, ANKRD27, CCDC200, PRMT1, CPAP, EMSY, RCAN3, MTR, SRSF8, GSTP1, EIF3H, MAPKAPK3, CCDC85B, POLR1E, P2RY11, AHCY, ZNRD2, ADAM17, LRRC51, RRP1, GPI, GANC, SMC2, RPL3, ANAPC15, DEDD2, SLC39A4, CC2D1B, AP4E1, COX5A, PGAM4, PRDX2, PPP1R14B, SMCHD1, UBE2G1, CNTRL, CYC1, MGAT4A, RABEP1, HDAC6, AMD1, ZNF518A, HNRNPA1L3, RFX5, DOP1A, BRK1, RPL5, EIF3G, AARS2, GSDMD, NONO, SEC11A, RSL1D1, SLF2, AKAP10, FXN, BAG4, LILRA6, NAGK, FAM174C, MOB3C, ZFYVE26, TMEM144, TMEM260, TMCO6, TSN, STAT6, UQCRHL, TXNL4A, TPI1, RPL4, RHOBTB2, EIF3F, GPR108, AURKAIP1, PTPMT1, FNDC3A, TRAPPC6A, RACK1, PIP5K1A, LGALS1, HDAC3, PEX1, SLC51A, CNN2, APRT, OCRL, NIP7, EIF4EBP1, CBFA2T2, C1QBP, XRN1, TMEM131, CNIH1, METTL26, NAP1L1, SLC25A3, TMF1, TOR3A, PSMD9, TMA7, BTN3A3, RECQL5, LPIN2, SMC6, CSPP1, POLR2L, ST13, MIMS1, EIF3D, EIF3E, INTS4, LRRC37B, EEF1B2, ELOB, SHMT2, BCL7C, MON2, TEP1, USP13, NLE1, FBL, TMED3, TRIM56, SNRPE, DPH5, RPLP0, S100A12, C10orf105, NUDT16L1, RPL10, FMR1, PIK3CD, DDB2, SLC25A5, C8orf33, DAPK1, C1orf122, RPL30, EIF1AD, BAZ1A, POLR2E, OSBPL5, DDX49, ESF1, TKT, TUT7, MAD2L2, TGM2, MAT2A, NOP53, KRT10, CSDE1, CISD3, ETFB, ALPK1, ELOF1, FGD2, LIPA, TOMM20
Column: Table_4.xlsx-Blue-pSS_vs_HC
Caption: Click here for additional data file

Genes (288): SH2D3C, TRAPPC11, TPI1, UBE2D2, MGAT4A, MAPKAPK3, RPL15, ZNG1E, PIP4K2C, TMEM131, HNRNPA1L3, HDAC3, CMTM3, FMR1, EIF1AD, MOB3C, MRPS27, PDE8A, SEC11A, RUBCN, POLR2L, DPH5, TMA7, ELOVL5, SEC61B, C8orf33, MYDGF, EIF3H, LRRC37B, MTR, YTHDF2, ELMO2, GANC, MAD2L2, UBA2, LILRA6, AURKAIP1, HDAC6, RECQL5, EIF2D, ENO1, CSDE1, ENDOD1, PSMD9, TOMM20, DUSP12, ANKRD27, ZMYND8, RPL3, TUT7, DAP3, GOLGA2, EIF4EBP1, NUDT16L1, PABPC3, ANKFY1, XRN1, LGALS1, PGAM1, POLR1E, STAT6, CTNNBIP1, BTF3, ZNRD2, PEX1, LPIN2, CNN2, TRAPPC6A, RPL22, MAT2A, FAM174C, PCBP2, OFD1, BCL7C, RACK1, SMIM3, NAP1L1, TEP1, CC2D1B, ELOB, AARS2, RPL4, AP4E1, COX8A, POLE3, EIF3G, ROCK2, OLA1, PARP10, FNDC3A, FXN, BAG4, BCLAF3, CMPK1, OCRL, GID8, OSBPL5, DNAJC13, ESF1, NAGK, ARPC2, RPL30, ABHD14B, SLC25A6, ZNF518A, ZNF37A, SKIC3, GLS, CHPT1, NEK8, PGAM4, BTN3A1, MIMS1, BRK1, SLC51A, SLC25A5, CDH23, SNRPE, DOP1A, POLR2C, DDB2, TIMELESS, TMED2, CYC1, ACTG1, ELOF1, SNRPA, ATP7A, GPR108, ZFYVE26, FAM13A, RFX5, RPL7, FBL, DAPK1, CPAP, ALDOA, UBE2G1, ARHGAP27, PTPMT1, PITHD1, TMCO6, ANP32B, HK3, LDHB, CNIH1, SLF2, RHOBTB2, CCT6A, ALPK1, TDRD7, SRSF8, CD99, RPS6KA5, TMEM144, C1QBP, CCDC200, TMF1, RCAN3, ZCCHC3, RABEP1, TTC19, CISD3, EXOSC10, ATP5ME, SMCHD1, RRP1, USP13, BBS2, UQCRFS1, RPL10, UQCRHL, GMPPB, ETFB, SLC49A3, MDH2, LIPA, PIK3CD, CNPY3, NLE1, EEF1B2, TOMM22, RPL5, TOR3A, CHID1, CHUK, APEX1, ATP5F1B, FGD2, ABT1, TGM2, EMSY, PRMT1, PIP5K1A, VAC14, PRDX2, RPLP0, SPG11, KAT2B, NONO, EXOSC6, EIF3F, EEF1A1, ERICH1, DDX59, ST13, C1orf122, SHMT2, LRTOMT, COX5A, RSL1D1, SMC2, EIF3E, PUM1, VDAC1, RPL36AL, DLGAP4, BAZ1A, TXNL4A, SLC39A4, RPS2, CFLAR, ADARB1, SMC6, DEDD2, INTS4, C10orf105, PHF8, SPINT2, POLR2E, PABPC1, ANXA7, PPP1R14B, CNTRL, CEMIP2, METTL26, RPL6, S100A12, TKT, EIF3M, HCFC1R1, PEBP1, CBFA2T2, NIP7, ANAPC15, AHCY, ADAM17, GSDMD, USP19, CHCHD3, EIF3D, GAPDH, GPI, CSPP1, THOC2, MON2, TRIM56, SLC25A3, NOP53, AMD1, ERP29, POLR2D, LSM4, NCBP2AS2, GTPBP2, BTN3A3, PKD2, KRT10, DDX49, WASHC4, RPS21, CCDC85B, TMEM260, TMED3, GSTP1, AKAP10, SFT2D3, P2RY11, C19orf38, APRT, GLRX5, TSN, UBA7, RPL23, ITPR1, AGBL5, HINT1, TJP2
Column: Table_4.xlsx-Blue-Unnamed_5
Caption: Click here for additional data file

Genes (218): MS4A4A, CNP, PDIK1L, IFI35, SLC30A1, ETV7, ABTB2, ARIH2, NT5C2, BPI, SHISA5, MSR1, ARHGEF3, ABHD16B, IFIT3, RABGAP1L, RIGI, SAXO6, DTX3L, LARP7, SLC31A2, DOCK4, ZBTB24, ABI3, SP100, AGRN, TRIM5, TYMP, ZNF697, FKBP15, C2, FAH, ABHD3, DBP, ATP13A1, OAS1, EPSTI1, GMPR, PARP14, MX2, TRIM14, VSIR, RIPK3, STX17, LTBP3, XAF1, HSH2D, VHL, RTCB, ALOX5AP, HDHD5, SCARB2, KPTN, STAT2, PI4K2B, KLHL21, MAZ, FCGR3A, PLAC8, SERPING1, TRANK1, CNNM2, TAP1, EEF2, TRIM22, RCC1, GADD45A, IFI27, VPS51, EPHB2, EPB41L3, DDX60L, CHMP5, CCR5, PML, HELZ2, HADHA, SP110, CIMAP1B, CLMN, CRTAP, TRIM69, LRRC8C, OAS2, PPP4R1, APOBEC3A, FXR1, IFI44L, FMNL2, USP25, SASH1, EIF3L, ING1, LAP3, KLHDC7B, SSB, CEACAM3, LGALS3BP, PORCN, GPD2, CD2AP, SAMD4A, MX1, TTC21A, SYNGR1, PTPRO, VPS26B, SHFL, EIF4B, ZNRF2, JAK2, OASL, SORL1, LRP3, RNF213, OAS3, P4HB, IFIT1, HES4, CXXC5, FNDC10, DDX60, PNPT1, GBP4, VRK2, HERC5, RAP2A, IFITM3, IFI44, APOL1, FANCL, ISG20, FAM8A1, PHF11, PELI3, PPM1K, ODAD3, CMPK2, ENC1, VDR, MXD4, CXCL10, BRF2, SAMD9L, APOL6, IMPDH1, DNAJA1, RSAD2, UBXN6, CUL1, TCF4, HERC6, ZC3HAV1, IRF7, ZBP1, ZNF629, CDC42EP2, TCN2, ZNF395, NUB1, GPAA1, NUAK2, ATP10A, SLAMF7, IFIT2, TNFRSF10D, REPIN1, EIF2AK2, GBP5, SPATS2L, PARP12, SAMD9, MPO, PLSCR1, USP18, SP140, ZCCHC2, UBE2L6, PRKCSH, ISG15, ACP2, SLFN5, CCDC69, GAS7, NUDT19, KTI12, CD38, ADAR, YY1, MS4A7, PARP9, NHSL1, ADA2, MOV10, VAT1, NBN, ASB13, SIGLEC1, IFIH1, IFITM1, TTF2, GBP2, ARHGAP18, PARP11, GBP1, MT2A, NEXN, STAT1, DHX58, SLC35E1, IFI6, QARS1, BATF2, LY6E, CMTR1, TOR1B, CYB561A3, CYSLTR1
Column: Table_4.xlsx-Brown-pSS_vs_HC
Caption: Click here for additional data file

Genes (217): OAS1, GBP2, SERPING1, TNFRSF10D, SLC35E1, NUB1, JAK2, KLHDC7B, IMPDH1, PLAC8, PRKCSH, PLSCR1, EIF3L, VPS26B, ARHGAP18, CMTR1, CNNM2, ALOX5AP, KPTN, VDR, SLAMF7, KTI12, UBXN6, RIPK3, EPHB2, ARIH2, CIMAP1B, FKBP15, MS4A4A, NBN, TYMP, CCDC69, CD2AP, SP140, GBP4, EPB41L3, IFI27, LY6E, BRF2, SAMD9L, LRRC8C, ACP2, SASH1, SPATS2L, HADHA, ABHD16B, ABHD3, CLMN, CXCL10, ATP10A, PARP14, ABI3, APOL6, MS4A7, ENC1, MXD4, ABTB2, FMNL2, OAS3, LRP3, DDX60, HERC5, CUL1, IFITM3, CDC42EP2, REPIN1, LAP3, ING1, SCARB2, CNP, FCGR3A, DHX58, USP25, STAT2, ISG15, CD38, HELZ2, APOBEC3A, IFIT2, BATF2, HERC6, SLFN5, SLC31A2, NUAK2, IFIT1, RAP2A, TRANK1, PDIK1L, SHFL, RNF213, IFIH1, SSB, GPAA1, PORCN, HSH2D, RIGI, NHSL1, TAP1, GPD2, SLC30A1, DOCK4, LGALS3BP, SAMD4A, GBP5, USP18, ZCCHC2, TCN2, TRIM14, ZNRF2, RSAD2, OAS2, VSIR, PI4K2B, FANCL, APOL1, PTPRO, NT5C2, KLHL21, SIGLEC1, CHMP5, IRF7, RCC1, PML, EEF2, CYSLTR1, IFI35, DTX3L, FAM8A1, OASL, SAXO6, NEXN, ZNF395, RABGAP1L, MOV10, ADAR, SP100, VHL, DBP, UBE2L6, TRIM5, CYB561A3, TTC21A, ASB13, GAS7, HES4, SORL1, ZBTB24, YY1, EPSTI1, RTCB, PHF11, MX1, ARHGEF3, ATP13A1, IFI44L, ISG20, ODAD3, PELI3, ETV7, MSR1, PNPT1, PPP4R1, DDX60L, EIF2AK2, FAH, CEACAM3, MX2, GADD45A, BPI, C2, XAF1, IFIT3, HDHD5, TOR1B, CXXC5, GBP1, DNAJA1, ZNF629, TTF2, SP110, IFITM1, CMPK2, STX17, STAT1, CCR5, ADA2, TCF4, VAT1, PARP12, IFI44, GMPR, ZC3HAV1, SYNGR1, P4HB, ZBP1, ZNF697, MAZ, AGRN, NUDT19, VPS51, PARP9, SHISA5, FNDC10, FXR1, TRIM69, PPM1K, LTBP3, LARP7, TRIM22, MPO, MT2A, IFI6, PARP11, VRK2, EIF4B, CRTAP, SAMD9
Column: Table_4.xlsx-Brown-Unnamed_5
Caption: Click here for additional data file

Genes (660): TLR1, CRY2, ZC3H13, FERRY3, QSER1, CSTF3, CYP4V2, ADNP2, AP5M1, BTBD10, DIPK2A, ZNF638, ST8SIA4, RMI1, HLA-DQA1, APH1B, CRLF1, TMEM120B, SLC26A2, PRNP, RHBDD1, ATP6V0C, ZNF761, ZNF383, YOD1, DPY19L4, CCDC142, GATAD2A, DNAJC3, CDCA4, RESF1, ASB6, IKBKB, NADK, SLC45A4, SMYD4, PUS7L, GNA12, ERGIC2, THRA, TADA2A, GPR155, TADA2B, DENND4C, ANKRD54, MTPAP, TWF1, RNFT1, RAP2B, PSMD7, HERPUD2, BET1, KCNQ1, KANSL1L, PAFAH2, MLYCD, TARS2, ARHGAP25, TMEM167B, TMEM106A, GGPS1, GIMAP4, CMTM6, ARF6, GIMAP7, XPO1, NEMP1, ASH2L, INTS7, UMAD1, POT1, MUS81, IFFO2, BUD13, ID2, ORC3, APH1A, CSTF2, ARRDC3, ATP10D, L3HYPDH, ZNF397, MIS18BP1, CARS1, USP33, CLEC11A, CREBZF, CARD8, INAFM2, PLRG1, RECQL, ZW10, APOL2, SLC38A9, SPATA21, TRAFD1, TNFSF13B, PCMTD1, TASL, SOS1, PEX11B, AFMID, UFL1, RAD50, RACGAP1, TTC21B, UACA, NMI, CDKN2D, CEP135, SLC2A1, CCND2, NINJ1, VAMP4, P2RY13, MAGOH, ZNF75D, TMEM60, RAD52, SPI1, MSL3, PSTPIP1, SMARCAD1, HNRNPM, TRIP11, SNX1, RSPRY1, DYRK2, ZSCAN26, POLR3A, COPS5, TRAPPC9, TMEM184C, BSDC1, VDAC2, GMFB, CASP10, NR1D1, ZNF652, ZNF189, VPS50, MED10, SCIMP, ALYREF, ZNF140, SUOX, PSMB2, MTO1, ZNF777, MMP9, P2RY2, ZDHHC6, SPOP, MON1B, CTTNBP2NL, NFE2, SCYL3, DTWD1, TMEM209, KLF16, TEX10, VTA1, STK39, ZC3H10, CLASP2, IRAK4, NEK1, ZNF780B, COTL1, CBR4, PDSS1, HSPA5, ZNF497, ETAA1, RNF8, RAD23B, YIPF4, UBE2F, RTP4, USO1, RHOF, DHX16, EXOC6, GNPTG, MKRN1, ZNF787, VPS37A, ARFRP1, BCL9, TLR7, RTL6, CASP3, ZNF235, UBXN4, STX7, DNASE1, PPP1R10, TNFRSF8, DAP, TNFRSF12A, S100PBP, LIPN, SLFN11, ECT2, FCGR2A, SMPD4, PTPN22, RNF11, USP7, ELMOD3, OAT, SETD1A, SENP3, STRAP, GPR35, FAM111A, KIAA0040, TRIM27, FKBP8, SLC30A7, NCBP1, SRP54, KRABD4, MKNK2, ATAD1, HNRNPA0, FAR1, PDZD11, SLFN12, MED16, PSME3IP1, FASTKD1, METTL3, DBT, BTN2A2, ZNF580, CLIC4, BRPF1, USP11, CEP152, GOLIM4, C17orf75, BRMS1, MAP7D1, SLC37A4, CMKLR1, TBC1D17, IDH2, POC5, IDE, CLK2, SUPT20H, SLC35B3, RAD51D, TRMT1L, TRIT1, VPS37B, GIMAP8, AGL, ZNF671, FIRRM, LMBRD2, TRAF6, TBC1D2, LYSMD2, NAA35, PI4K2A, APOL3, RTL8A, NR1D2, CCDC82, UTP6, RIT1, CCDC6, CPOX, GOPC, HCFC2, LDAH, UBALD2, CHMP7, SLC37A2, HRAS, TP53I11, PDZD8, SUMO3, HINFP, ORAI2, BKGD, ATF2, MOSMO, DENND1A, ARPC5L, VRK3, RINL, VIPAS39, FPR2, KIAA0586, CLEC1B, SLC25A33, KLHL6, SRBD1, MCM7, GAB1, EXOSC3, SPRYD3, CILK1, HERC4, CKAP4, ARMCX3, RBM10, CDKN2B, TERF2, IFI16, GOLGA5, WIPF1, SNRNP40, IRF2BP2, PER2, PLA2G4A, PALS1, IRF2, EXOSC8, TTC9C, SLC66A2, SIRAL1, NUP85, RNASEL, STK38L, CLIP4, ETNK1, KLC4, CARD6, SEC23IP, NLK, HSD17B7, SCFD1, ZFAND4, RBM14, ADSS2, CEPT1, BAG5, EDEM3, INTS13, GART, ERCC6, NUP160, APBB1IP, TMEM168, SANBR, HNRNPUL1, CCDC77, CWF19L2, RPL9, GRPEL1, ELP3, SETD1B, CCDC71L, SLC18A2, UTP14C, ZRANB1, TTC31, GLE1, ZXDB, AAAS, PARP4, PIGV, ZNF503, SCAMP4, KIF9, AP1AR, EXD2, RPE, ZSCAN29, RNF139, DYNLT1, DAZAP2, CHMP4B, ST6GALNAC6, MPHOSPH8, XPC, PGBD2, YIPF6, LANCL2, PNPLA2, TJAP1, VAMP2, BCOR, ABHD6, YTHDF1, TRMT13, MAPKAPK2, URI1, IGF1R, DNTTIP2, WSB1, OSBPL11, ZNF668, MFSD2A, MARCKSL1, VPS35, TLE3, DHDDS, AIM2, IGSF6, EMC2, FUT4, USP38, C1orf54, SEC22B, PRKAA1, VAMP3, SNAPC3, CMC1, FASTKD5, SGPP1, CCDC28A, CHCHD4, CPNE8, PIK3R4, MOSPD2, PMS1, WDR45B, GIMAP1, APOBEC3G, ZNF146, RABL6, PHF20L1, SLC22A15, ARL11, SMAD7, STK38, CPSF6, SBNO1, OBI1, ZBTB48, PHTF1, HDGF, PEF1, PPP1R2, AFG3L2, RBM4B, CLEC12A, WDR43, FYRD1, SPART, MEFV, PLEKHO2, PIAS4, ABHD18, RBM15B, APPBP2, IPO8, GBP3, CHST15, RXRB, SGTA, SERTAD2, ATAD2B, PEAK3, SNX20, ZFP91, HMGA1, FOXN3, UBAC1, PREPL, TBCEL, ST3GAL6, MCRIP2, GFER, PAF1, HSDL1, RNASEH1, RABGAP1, SIGLEC16, BPNT1, ZNF512, EFL1, EPS15, GCNT1, ATXN2, HELQ, C2CD5, C9orf78, NHLRC3, TRAPPC2, MAP2K3, VPS41, TMEM201, SDC4, TRIM21, THAP12, RNF168, ORC2, MTERF3, DCLRE1C, USF2, MORF4L1, GPR141, CLCN3, EIF4H, HMGCL, ZNF692, JAG1, HPS5, THAP6, GNB2, COPB2, INTS2, TTI1, TTC33, TOMM40, MTAP, HSP90AB1, CARD19, PCYT1A, FAN1, WAS, MSH2, FAM168B, CCDC97, ADM, VPS18, RGS18, PWWP2A, CNOT6, GALT, ZFYVE1, CCDC66, ZBED4, NLRC4, OMA1, PEMT, RNF138, CMTR2, DCAF12, HCCS, PARG, ARFIP1, UNC50, ZDHHC13, ZFYVE16, FPR3, CDC42SE2, SYNJ2BP, FAM53B, FRS2, GARIN5A, BLTP3B, COG4, FAR2, ANKZF1, ITGAV, DAPP1, IER5, LACTB2, LRRC8A, MED9, TMEM150B, PDCD10, TMEM234, CD300A, ZNF302, MTG2, USP3, NHERF1, CBX4, PTP4A2, LIN52, PEX39, MARCHF1, ARF1, SNAPC2, DYNLL2, PPP4R3B, ARL13B, TLR6, ATP6V0E2, NOC3L, KXD1, MNDA, MAPRE1, DNAJC24, CASP8AP2, LXN, IRAK1, RBMXL1, SUSD6, TNFSF10, IWS1, AFTPH, TFEC, BBS7, MANEA, MITD1, TAF9B, LINGO3, APAF1, HDIP1, MEF2C, CX3CR1, PAFAH1B2, PPP1R11, CLDND1, TRAPPC6B, IFITM10, TGFBRAP1, NEK7, MIDEAS, RRM1, NUP58, USP12, TMEM154, GGCX, ICE2, HAL, POLD2, YKT6, MTNAP1, C1orf74, RBM41, MMUT, IDS, SZRD1, CRLF3, KAT7, CSRNP2, PEDS1, UQCC1, KIAA0319L, TAF2, DHRS9, CEP162, LFNG, ERI1, ADPRH, TRAF3IP3, GEMIN4, DDX23, HAVCR2, TRAPPC8, METTL13, UBA3, MICA, RAB5C, SLC30A5, SOCS6, MAPK14, TOR2A, PIGB, ZNF514, MFSD8, ZNF639, SACM1L, MINPP1, KDM4A, RHOU, KYNU, NET1, ZNF449, LUZP1
Column: Table_4.xlsx-Turquoise-pSS_vs_HC
Caption: Click here for additional data file

Genes (664): DIPK2A, HCFC2, KRABD4, CCDC97, NMI, MINPP1, RSPRY1, TTC21B, PEF1, SLC45A4, RMI1, NEK1, CHCHD4, RNF11, ST6GALNAC6, PDZD11, DBT, GIMAP1, GIMAP8, C17orf75, GPR35, ZSCAN29, VRK3, KIAA0586, COG4, CLASP2, IWS1, PCMTD1, PIGB, SLFN11, PHF20L1, SCFD1, ZNF652, SETD1B, TMEM106A, CCDC66, SBNO1, STK38, HSDL1, LACTB2, SOS1, SLC66A2, ZFYVE16, ZRANB1, HRAS, DTWD1, BET1, IRAK4, SLC25A33, PSMB2, FAR1, APBB1IP, YKT6, ARHGAP25, ARL13B, TRIT1, PAFAH1B2, DDX23, SUPT20H, MKNK2, RTL8A, MT-CO2, SMAD7, SLC30A5, PRKAA1, APOBEC3G, SERTAD2, C1orf74, RBM41, ZDHHC13, PTPN22, SMPD4, GEMIN4, OBI1, STK39, ZNF449, HMGCL, NHLRC3, HLA-DQA1, PAF1, DCLRE1C, EXD2, BLTP3B, CARD19, HSD17B7, ZNF761, ZBED4, ZNF638, SCAMP4, KAT7, SMARCAD1, LIN52, NEK7, DNAJC3, USP38, ZNF235, ZXDB, IDS, TTC9C, RAP2B, ATP6V0E2, OMA1, CHST15, RPE, NUP160, VPS37A, DAP, ARL11, NLK, PSMD7, INTS7, ZNF497, TOMM40, PHTF1, VAMP2, TRAF3IP3, CCDC77, SCYL3, ZNF692, POLR3A, CPSF6, APPBP2, APH1A, TMEM201, ZDHHC6, ZNF671, LIPN, MMUT, CBR4, TARS2, TRIP11, MITD1, IDH2, MCRIP2, TMEM150B, AGL, RINL, FRS2, JAG1, CLEC1B, CCND2, XPC, HPS5, GGCX, UACA, NFE2, DCAF12, TRAPPC6B, ASH2L, TLR1, DENND1A, MANEA, ZSCAN26, RAD52, TTI1, CASP8AP2, HNRNPM, HAL, PLEKHO2, DHRS9, HINFP, POLD2, C2CD5, DPY19L4, UFL1, FASTKD1, WIPF1, ATF2, ZNF777, MAP7D1, FAM53B, MORF4L1, USF2, ARFIP1, CHMP7, NUP58, AFG3L2, UBA3, MTG2, GATAD2A, GFER, MTNAP1, MIDEAS, ZNF512, ZFAND4, ATP6V0C, KCNQ1, BPNT1, PDCD10, ATAD1, TBC1D2, POC5, TLE3, RXRB, METTL3, RAD23B, CARD6, MAGOH, RPL9, VAMP3, RHBDD1, UTP6, FPR3, EMC2, RGS18, PEX11B, TTC33, HDGF, AAAS, MARCHF1, VPS35, TRMT13, NLRC4, UBALD2, MEF2C, TADA2A, USP11, UBAC1, ST8SIA4, SUSD6, YOD1, INTS2, PAFAH2, RTL6, EXOSC3, ELP3, GNB2, SLC18A2, TMEM209, YIPF4, WDR43, MOSMO, GPR155, MSH2, WAS, POT1, ADSS2, CD300A, HSP90AB1, ELMOD3, NR1D2, CLEC11A, PIGV, IDE, TLR6, GGPS1, KDM4A, MT-CO3, EXOSC8, SENP3, AP5M1, SLC37A4, PREPL, VPS50, TNFRSF12A, ST3GAL6, DNASE1, ADPRH, TJAP1, IKBKB, SNAPC2, FOXN3, CLK2, GBP3, TWF1, CNOT6, ZNF383, MMP9, BRMS1, UNC50, SLC38A9, CSTF2, BTBD10, GLE1, USP12, UTP14C, MFSD2A, SPRYD3, BCL9, DENND4C, SLC22A15, FPR2, IGF1R, CDKN2D, DYRK2, IER5, EIF4H, TRAPPC9, TTC31, SACM1L, ORC2, NINJ1, GAB1, TLR7, ZNF787, P2RY2, ARF1, PPP4R3B, NCBP1, RBM10, COPS5, GRPEL1, SGPP1, PLRG1, DHDDS, CEP162, ZW10, PER2, HCCS, PDSS1, UBE2F, MAP2K3, DAZAP2, ZNF146, PEX39, MAPKAPK2, USP3, TP53I11, TRIM21, PIAS4, TRAPPC2, RRM1, C1orf54, SEC23IP, BTN2A2, TMEM167B, ATXN2, PSTPIP1, MKRN1, CDKN2B, RNASEL, AP1AR, DNTTIP2, ZNF140, STRAP, RBM15B, PGBD2, PALS1, ECT2, DHX16, TMEM168, ANKZF1, HDIP1, ZNF780B, CX3CR1, TRIM27, RESF1, TAF9B, ZFYVE1, GOPC, MNDA, ANKRD54, RAD50, SLFN12, IPO8, RNF168, PEAK3, GALT, ZNF397, PSME3IP1, TMEM234, YTHDF1, CKAP4, SPI1, APAF1, SLC37A2, USP7, P2RY13, SCIMP, TBC1D17, WSB1, ABHD6, SZRD1, RACGAP1, S100PBP, ERGIC2, RABGAP1, SLC30A7, HOMEZ, SIGLEC16, CMTR2, RBM8A, CASP3, TRAPPC8, CDC42SE2, GARIN5A, TMEM60, KIAA0319L, ERCC6, CTTNBP2NL, RAD51D, NADK, HERPUD2, RHOF, ZNF580, CPNE8, MIS18BP1, UQCC1, FIRRM, TNFRSF8, MTERF3, TADA2B, FUT4, DAPP1, SDC4, TRAF6, VPS18, PARG, MICA, STK38L, BUD13, SNX20, ATAD2B, MED10, IRF2BP2, MTAP, ADNP2, RBM4B, GCNT1, BBS7, MOSPD2, STX7, TNFSF13B, LINGO3, TOR2A, PPP1R11, ARF6, PARP4, LMBRD2, SLC2A1, MPHOSPH8, SRBD1, CLIP4, CARD8, C9orf78, YIPF6, TAF2, IRF2, LFNG, HNRNPUL1, ADM, FAN1, APOL2, KXD1, GART, ABHD18, ETNK1, TASL, RNF138, CLIC4, PDZD8, ARPC5L, GOLGA5, SPATA21, EDEM3, SUMO3, PEDS1, ZNF302, USP33, SMYD4, HNRNPA0, SYNJ2BP, TMEM120B, ASB6, CLDND1, SRP54, MFSD8, THAP12, CMC1, FAR2, KANSL1L, NEMP1, SEC22B, PCYT1A, CPOX, ARFRP1, COTL1, CILK1, FERRY3, CDCA4, CEP135, OSBPL11, THRA, SANBR, CSTF3, CLEC12A, COPB2, HELQ, CCDC28A, MTO1, CSRNP2, TEX10, CLCN3, ZNF503, XPO1, KLHL6, RNF139, IFI16, IFITM10, CEPT1, MEFV, MED9, CMKLR1, LDAH, CWF19L2, ZC3H10, ZNF668, SPOP, SNAPC3, KIAA0040, KLC4, INTS13, ZNF639, MED16, GNPTG, KYNU, VIPAS39, PPP1R2, MLYCD, CRY2, LUZP1, RIT1, CRLF3, GIMAP4, ZBTB48, ORAI2, FASTKD5, RNASEH1, ARMCX3, MT-CO1, SLC26A2, FKBP8, HSPA5, TNFSF10, GNA12, LANCL2, ZNF514, INAFM2, APOL3, BAG5, THAP6, IFFO2, NHERF1, PI4K2A, TERF2, EPS15, VPS37B, UBXN4, APH1B, ATP10D, TRAFD1, MTPAP, AFMID, SETD1A, BSDC1, ARRDC3, PNPLA2, USO1, ORC3, CYP4V2, BRPF1, TBCEL, FAM111A, CARS1, GIMAP7, GPR141, SNRNP40, MUS81, LYSMD2, QSER1, CCDC82, TFEC, RBM14, LXN, ID2, ICE2, SPART, IGSF6, ALYREF, RABL6, VPS41, METTL13, PEMT, CCDC71L, CRLF1, CCDC6, NUP85, ZNF189, CCDC142, PWWP2A, SGTA, TGFBRAP1, ETAA1, PRNP, SIRAL1, KLF16, PUS7L, BKGD, NOC3L, CHMP4B, MAPK14, FYRD1, RNF8, RTP4, FAM168B, GMFB, SUOX, MARCKSL1, CMTM6, PTP4A2, SOCS6, RECQL, MAPRE1, L3HYPDH, PIK3R4, VAMP4, MCM7, EXOC6, URI1, VTA1, IRAK1, AIM2, ZNF75D, CASP10, ZFP91, TMEM154, RNFT1, SNX1, SLC35B3, PPP1R10, CREBZF, HAVCR2, HERC4, CEP152, ERI1, KIF9, ITGAV, LRRC8A, RHOU, DYNLL2, GOLIM4, NAA35, RBMXL1, ZC3H13, DNAJC24, AFTPH, HMGA1, FCGR2A, TMEM184C, DYNLT1, NR1D1, WDR45B, RAB5C, PLA2G4A, VDAC2, MON1B, NET1, CBX4, MSL3, BCOR, TRMT1L, UMAD1, PMS1, OAT
Column: Table_4.xlsx-Turquoise-Unnamed_5
Caption: Click here for additional data file

Genes (128): CITED4, PKM, ATP6V0D1, SNX32, GNAS, IRF9, CLP1, CHKB, ZNF408, PUM3, SP140L, TTC14, XXYLT1, CHP1, ALKBH8, BCAP31, ZNF296, SET, DDOST, VPS52, TRMT2A, DEPP1, KLHL2, SLC25A14, ING2, RBM38, MAN2B1, POLK, INPP5F, N4BP2L2, LSM14A, GRIPAP1, TWF2, C5AR2, PPIL2, ZNF841, EXOC1, DDX52, IPO5, ITGB2, PTCD3, CEP192, WDR55, SENP7, ARB2A, PGGHG, PTGR3, LZTR1, TNIP1, RNF26, FEM1B, CCNY, INPP5B, RARS1, SAMM50, PRKAR2A, CD44, TMEM63A, ZUP1, EIF2S3B, CAPRIN2, NUP107, TMEM38A, MSL2, BBS4, ZNF579, RSBN1, GABBR1, RNF122, RSRP1, DDX17, IRAG2, WDR1, NPRL2, RBM5, ABHD14A, ZMYND15, KLF10, RNF187, NFX1, FBXO38, PRP4K, CS, KBTBD4, EMC10, RGL2, SURF4, LRRC40, APBB3, VKORC1, LTN1, KCTD20, CENPB, GLI4, MBOAT1, BLZF1, SESN1, ATMIN, IRF2BPL, ZBTB2, RANBP6, PPWD1, SERTAD3, MLKL, SSR1, CALM3, NABP1, KMT5B, CLEC12B, MATCAP1, MINDY3, KRIT1, ZNF224, APP, ZBED5, TRIM38, RGS12, NOL8, PSMC6, PIGT, ACCS, SMC4, DYM, ZNF621, AP2M1, PLEKHF2, CROCC2, PTDSS1
Column: Table_4.xlsx-Yellow-pSS_vs_HC
Caption: Click here for additional data file

Genes (127): RSBN1, RNF187, PRKAR2A, ZNF408, APBB3, CHKB, PUM3, RGL2, EXOC1, ZBED5, ZNF841, GNAS, NPRL2, FBXO38, IPO5, TMEM38A, APP, WDR55, ATMIN, CCNY, BBS4, KLF10, PTDSS1, CLEC12B, CALM3, EMC10, ZNF296, LZTR1, KBTBD4, SAMM50, SP140L, ACCS, POLK, WDR1, TMEM63A, MBOAT1, TRMT2A, KMT5B, DEPP1, PLEKHF2, RANBP6, VPS52, RNF122, CD44, TTC14, AP2M1, DDOST, IRF9, PGGHG, RBM5, CLP1, NFX1, PTCD3, ALKBH8, CS, ZUP1, VKORC1, MSL2, SET, BLZF1, XXYLT1, C5AR2, RARS1, PIGT, RGS12, ATP6V0D1, TNIP1, SLC25A14, GLI4, CENPB, PPIL2, LSM14A, MAN2B1, ITGB2, GABBR1, TRIM38, NUP107, PTGR3, DDX52, IRF2BPL, BCAP31, IRAG2, ARB2A, KCTD20, ZNF579, KRIT1, RBM38, EIF2S3B, SMC4, ZNF224, CEP192, SNX32, RSRP1, SENP7, TWF2, PSMC6, N4BP2L2, LTN1, RNF26, NABP1, MLKL, SERTAD3, PKM, ZNF621, ABHD14A, LRRC40, MINDY3, CITED4, ZBTB2, CHP1, MATCAP1, ZMYND15, PRP4K, FEM1B, DYM, PPWD1, CAPRIN2, GRIPAP1, SSR1, NOL8, DDX17, INPP5B, SESN1, ING2, INPP5F, KLHL2, SURF4
Column: Table_4.xlsx-Yellow-Unnamed_5
Caption: Click here for additional data file

Genes (16): MIA2, GRPEL2, MIEF1, NR1H3, SSH1, H2BC21, ZSWIM1, PSMD12, CBLL1, ADGRA2, HRH2, EHD3, CFL2, MAK, DDX28, UBQLN4
Column: Table_4.xlsx-Left-out-pSS_vs_HC
Caption: Click here for additional data file

Genes (17): SSH1, MIA2, MAK, MIEF1, CFL2, NR1H3, ADGRA2, HNRNPU, GRPEL2, PSMD12, CBLL1, ZSWIM1, EHD3, UBQLN4, HRH2, DDX28, H2BC21
Column: Table_4.xlsx-Left-out-Unnamed_5
Caption: Click here for additional data file

Paper: PMC8368727
